Gene lists read by software from the paper's tables and supplementary files (Rummagene). Names were converted to human gene symbols, whatever the organism studied; row order is not kept.

Genes (5): C7 C5 CD4 C4A SLC25A5
Column: fcac330.nxml--Level_of_injury
Caption: Clinical and demographic information of enrolled participants is provided in **Table 1**  Participants’ clinical and demographic informationC4C5T3T4C7

Paper: PMC9825531
